Paper: PMC11061584
Gene lists read by software from the paper's tables and supplementary files (Rummagene). Names were converted to human gene symbols, whatever the organism studied; row order is not kept.

Column: bcd-23-0235_supplementary_tables_1-5_suppst1.xlsx-Supplementary_Table_2-Gene
Genes (35): ASXL1 BCOR CALR CBL CEBPA DNMT3A EZH2 FLT3 GATA2 IDH1 IDH2 JAK1 JAK2 JAK3 KIT KRAS NF1 NPM1 NRAS PHF6 PRPF8 PTPN11 RAD21 RUNX1 SETBP1 SF3B1 SMC1A SMC3 SRSF2 STAG2 SUZ12 TET2 TP53 U2AF1 WT1

Column: bcd-23-0235_supplementary_tables_1-5_suppst1.xlsx-Supplementary_Table_4-Unnamed_2
Genes (24): ANPEP CD14 CD19 CD33 CD34 CD38 CD5 CD7 CD9 CD99 FCGR1A FUT4 GYPA IL3RA ITGA3 ITGB3 KIT MME NCAM1 NGFR PROCR PTPRC TFRC THY1
